Gene lists read by software from the paper's tables and supplementary files (Rummagene). Names were converted to human gene symbols, whatever the organism studied; row order is not kept.

Genes (6): CCK, GAD1, GRHL3, NANOS1, NPY, VIP
Column: v1.xml-Table_3-Unnamed_0

Paper: PMC2750888
